Paper: PMC6643132
Source: Rummagene, which extracts columns of genes from supplementary tables. Genes are given as human symbols even where the study used another organism, and not in the table's order.

Column: ijmsv16p0909.nxml--Gene_Symbol
Caption: Out of 84 inflammasome-associated genes examined, one and **1**  Effects of knockdown of endogenous arrestin domain-containing protein 3 (ARRDC3) on inflammasome-associated gene expression in human HepG2 cells. Changes of gene expression in HepG2 cells transfected with si-ARRDC3, compared with si-controlHSP90B1BIRC3CXCL2IL6CCL5CASP1CASP5TXNIPMAP3K7PANX1HSP90AA1PTGS2MYD88IFNB1
Genes (14): BIRC3, CASP1, CASP5, CCL5, CXCL2, HSP90AA1, HSP90B1, IFNB1, IL6, MAP3K7, MYD88, PANX1, PTGS2, TXNIP
